Source: Rummagene, which extracts columns of genes from supplementary tables. Genes are given as human symbols even where the study used another organism, and not in the table's order.

Genes (5): E2F4, E2F1, TP53, ZNF143, CREB1
Column: PATH-237-447.nxml--Unnamed_0
Caption: transcriptional networks. We identified sub‐networks with a centre of transcription factors including c‐MYC, OCT‐3/4, E**2**  Top scored transcriptional networks for genes unique for the oxyntic proliferative isthmus zoneaE2F1CREB1c‐MycE2F4c‐JunZNF143P53

Paper: PMC5049620
